Paper: PMC5436513
Gene lists read by software from the paper's tables and supplementary files (Rummagene). Names were converted to human gene symbols, whatever the organism studied; row order is not kept.

Column: thnov07p1543.nxml--Class
Caption: Table **2**  Functions of select genes associated with the CXCL8-CXCR1/2 axisRELADARCCXCL12IL1BIL1AJUN and FOSCXCL1PPBP (CXCL7)ARRB1GRK6VASPGTF3A (AP2)PP2AMMP9EGFR
Genes (15): ACKR2, CCR10, CCR2, CCR3, CCR4, CCR5, CCR6, CCR7, CCR8, CCR9, CXCR2, CXCR3, CXCR4, CXCR5, CXCR6

Column: thnov07p1543.nxml--Genes
Caption: Table **2**  Functions of select genes associated with the CXCL8-CXCR1/2 axisRELADARCCXCL12IL1BIL1AJUN and FOSCXCL1PPBP (CXCL7)ARRB1GRK6VASPGTF3A (AP2)PP2AMMP9EGFR
Genes (12): ACKR1, ARRB1, CXCL1, CXCL12, EGFR, GRK6, IL1A, IL1B, MMP9, PTPA, RELA, VASP
